Paper: PMC11958834
Source: Rummagene, which extracts columns of genes from supplementary tables. Genes are given as human symbols even where the study used another organism, and not in the table's order.

Column: 42003_2025_7886_MOESM1_ESM.pdf-1-HSPA5
Genes (5): ACSL4, ATG7, TFEB, LATS1, PTK2
